Gene lists read by software from the paper's tables and supplementary files (Rummagene). Names were converted to human gene symbols, whatever the organism studied; row order is not kept.

Genes (226): ELOB GTPBP4 SNRPD3 RBMX PUF60 PRPF38A VARS2 MARS2 SMU1 ANKLE2 PRELID3B HINFP VCP PLK1 COPB1 H2BC9 PDCD2 NOL6 MAX XAB2 LSM4 NOP16 RRM1 CCT3 PTPN23 NRF1 POLR1C RPS9 HSPA9 NUDT21 PAK1IP1 CDK1 SNF8 SBDS TUBB LTO1 CDK7 CENPA ABCE1 SMC5 PCNA DDX56 ROMO1 PRPF38B UBA52 DAD1 PSMD3 CDC45 OGT RPS23 CKAP5 CCNK GINS2 PDPK1 NOP58 MAD2L1 RPA3 PPP1R8 DPAGT1 RPAP1 RRP9 CRCP GPN2 RPL3 WDR74 SRSF7 XRCC6 RPS12 TSR2 SNU13 RPL8 POP5 SPC24 PSMB5 DUT CDC27 POLA2 COPA SNRNP200 ELP1 BRF1 ARCN1 ERCC3 EIF3A RPL13 CDIPT PPP1CB TTC27 SF3B6 EIF3D PAM16 ESPL1 CTDP1 TXNL4A SF3A3 CENATAC LSM7 LONP1 VMP1 DDX42 IMP3 RPL28 DHX9 RPL11 WDR43 CPSF2 TPI1 SNUPN POLR3K PSMB4 SF3B5 CCT8 MRPL21 PFDN2 KIF23 GRWD1 FDX2 SDAD1 RPL23 RPS11 RPS8 SNRPB YARS1 EXOSC3 SUPT16H SRSF2 EIF6 PTPA RPA1 POLR2G TRMT112 RBM14 H2AC17 UBE2I FNTB POLR2H SRSF1 ABCB7 RBBP4 SF3B3 PFDN6 PRMT1 DIMT1 CENPM NIFK CCND1 PRPF31 RPS5 PPIL2 UBE2M CSNK1A1 PRMT5 ERH TPT1 MEPCE HJURP PMF1 SAE1 RPL27A DDX49 PPP2CA SNRPF DNLZ MED11 PSMA6 RPP21 ARIH1 EEF2 LAS1L RPS19 PWP2 MFN2 RPL36 HEATR1 PSMB3 HNRNPL LRR1 METAP1 GPI MYC RPL37A CARS1 SF1 SOD1 PHB1 DHPS SNRPD1 DHX33 CDC7 RPS3 TUBD1 IARS1 RANGAP1 EIF4A1 RAN PPWD1 NOP56 THOC5 KIF11 GUK1 PELO POLD1 CDC42 GAPDH DHDDS PRPF19 WDR33 RPLP1 LARS1 TSLIG1 PHB2 EXOSC9 GNB1L HAUS5 KPNB1 WDR77 MED14 SMC4 CHMP2A EIF4A3 EIF3F TOP2A TRIAP1 ATP6V0C PSMG4 CDC20
Column: 41392_2025_2452_MOESM2_ESM.csv--gene_name

Genes (79): SRBD1 PCNA GAPDH CSE1L SARS2 DPAGT1 POLR2G ESPL1 RCC1 NCAPG TSLIG1 EIF1 THOC2 DOLK GNL3 DDX21 LSM7 DUT KPNB1 MED11 GEMIN8 DKC1 SRSF2 MCM6 WDR18 TANGO6 RPP21 PHB2 LONP1 KAT8 CDC7 TUBD1 CCNA2 CPSF2 TUBB WDR77 CENPM GPN2 LAS1L TUBGCP4 H2BC9 GTF2H3 MDN1 SMC4 SPC24 PRPF31 PAM16 MCM7 NRF1 CHMP2A RBMX MAD2L1 LRR1 EIF4A1 GINS1 CDC45 RRM2 EIF3F RABGGTB SF3B3 OIP5 FARSA GGPS1 CDC20 WDR55 PAK1IP1 HAUS5 EXOSC3 CDK1 CCAR1 TOP2A ANAPC1 EEF2 KDM8 DIMT1 DHPS PTPN23 NOP56 PMF1
Column: 41392_2025_2452_MOESM3_ESM.csv--Unnamed_0

Paper: PMC12589458
